Paper: PMC2956710
Source: Rummagene, which extracts columns of genes from supplementary tables. Genes are given as human symbols even where the study used another organism, and not in the table's order.

Column: 1755-8794-3-43.nxml--Unnamed_11
Caption: These genes were: ACPP, ADAM2, AMACR, AMD1, ASAH1, DHCR24, FLNA, KLK3, KPNB1, PLA2G2A, RPL13A, RPL3**5**  Characteristics of genes with novel association to castration-recurrence in vivoGeneNKX3-1ODC1OPRK1OR51E2P4HA1PCGEM1PCOTHPGK1PIK3CDPJA2PLCB4PPP2CBPPP2R1APSMA7PTGFRQKIRAMP1RNF208RPL11RPL28RPS11RPS18RPS3S100A10SBDSSELENBP1SERINC5SF3A2SFRS2BSH3BP5LSLC25A4SLC25A6SNX3SPIRE1SPON2STEAP1SYNC1TFPITK1TKTTMEM30ATMEM66TPD52TRPM8UTXVPS13BWDR45LYWHAQ
Genes (104): ABHD2 ACKR3 ACP3 ACY1 ADAM2 AMACR AMD1 AQP3 ASAH1 ATP5MC2 B2M BEX3 BNIP3 BTG1 CAMK2N1 CCNH CCT2 CD151 CDC50A COMT CUEDC2 DHCR24 DHRS7 EEF1A2 EEF2 ELOVL5 ENDOD1 ENO2 FGFRL1 FKBP10 FLNA GALNT3 GLO1 GRB10 H2AJ HES6 HLA-B HMGB2 HSD17B4 JPT1 KDM6A KLK3 KPNB1 MAOA MARCKSL1 MDK MT-CO3 MT-ND3 NAT14 NKX3-1 NSMF ODC1 OPRK1 OR51E2 P4HA1 PGK1 PIK3CD PJA2 PLA2G2A PLCB4 PPP2CB PPP2R1A PSMA7 PTGFR QKI RACK1 RAMP1 RNF208 RPL11 RPL13A RPL28 RPL35A RPL37A RPL39 RPLP2 RPS11 RPS18 RPS20 RPS3 S100A10 SARAF SBDS SELENBP1 SERINC5 SF3A2 SH3BP5L SLC25A4 SLC25A6 SNX3 SPIRE1 SPON2 SRSF8 STEAP1 STEAP2 SYNC TACC1 TFPI TK1 TKT TPD52 TRPM8 VPS13B WDR45B YWHAQ

Column: 1755-8794-3-43.nxml--Unnamed_0
Genes (42): ABHD2 ACKR3 ACY1 AIDA AQP3 ATP5MC2 B2M BEX3 BNIP3 BTG1 CAMK2N1 CCNH CCT2 CD151 COMT CUEDC2 DHRS7 EEF1A2 EEF2 ELOVL5 ENDOD1 ENO2 FGFRL1 FKBP10 GALNT3 GLO1 GRB10 H2AJ HES6 HLA-B HMGB2 HSD17B4 JPT1 MAOA MARCKSL1 MDK MT-CO3 MT-ND3 NAAA NAT14 NSMF RACK1

Column: 1755-8794-3-43.nxml--Associated_with_1
Genes (46): CDC50A KDM6A NKX3-1 ODC1 OPRK1 OR51E2 P4HA1 PGK1 PIK3CD PJA2 PLCB4 PPP2CB PPP2R1A PSMA7 PTGFR QKI RAMP1 RNF208 RPL11 RPL28 RPS11 RPS18 RPS3 S100A10 SARAF SBDS SELENBP1 SERINC5 SF3A2 SH3BP5L SLC25A4 SLC25A6 SNX3 SPIRE1 SPON2 SRSF8 STEAP1 SYNC TFPI TK1 TKT TPD52 TRPM8 VPS13B WDR45B YWHAQ
